Paper: PMC9681867
Source: Rummagene, which extracts columns of genes from supplementary tables. Genes are given as human symbols even where the study used another organism, and not in the table's order.

Column: 41598_2022_24477_MOESM9_ESM.xlsx-Supplementary_Table_7-Unnamed_1; 41598_2022_24477_MOESM3_ESM.xlsx-Supplementary_Table_1-Supplementary_Table_1_Chromosome_distribution_of_2_941_filtered_of_single_nucleotide_polymorphisms_SNPs_in_96_cabbage_varieties
Caption: Supplementary Information 9
Genes (7): C7 C9 C5 C3 C6 C2 C4A

Column: 41598_2022_Article_24477.nxml--Chr
Caption: 87 core markers were randomly selected based on the uniqueness of the genotype across 9**4**  Twenty-four core markers used for Fluidigm assayC1C2C3C5C6C7C9
Genes (6): C7 C3 C6 C5 C2 C9
